Paper: PMC6202076
Source: Rummagene, which extracts columns of genes from supplementary tables. Genes are given as human symbols even where the study used another organism, and not in the table's order.

Column: ijmm-42-06-3135.nxml--Target
Caption: EDNRA, IKBKB, RPS6KA3 and NFKBIA were not mentioned but were closely associated with aspirin. **Table I**  Identification of direct targets of aspirin using DrugBankPTGS1PTGS2AKR1C1PRKAA1EDNRAIKBKBTP53HSPA5RPS6KA3NFκBIANFκB2
Genes (9): AKR1C1, HSPA5, TP53, PRKAA1, PTGS1, EDNRA, RPS6KA3, PTGS2, IKBKB
